Gene lists read by software from the paper's tables and supplementary files (Rummagene). Names were converted to human gene symbols, whatever the organism studied; row order is not kept.

Genes (141): RGS20, ZKSCAN2, ZNF519, ZFPM1, ANO1, ABI1, RALBP1, HRCT1, FSIP2, ARHGDIG, ENSA, MTOR, OR5H14, EVPL, DMGDH, MUC3A, VNN1, CDK11B, SLC27A4, ZNF44, EYS, KRTAP26-1, PPP2R2D, RBMX, PDE4DIP, CCDC157, DGAT2, MUC16, STK3, NBEAL1, PCSK4, ESPL1, NAV3, EFR3B, PABPC1, GNLY, ZNF106, LINGO4, DCAF10, TRAPPC9, PIK3C2A, PCDHB12, GPR82, BTAF1, CNTNAP4, MYT1L, NUP155, TNFRSF11A, EVPLL, TIA1, TRIM13, MYO1E, MYH7, FXR1, NVL, NR2C2, MEMO1, CEPT1, MNS1, FANCI, SSX3, PTGR1, CEP55, UGT2A1, HLA-DRB1, MADCAM1, NRXN3, PHIP, CEP350, PPP6R3, ZBTB41, PDP2, ZNF678, IPO8, ZNF700, C9orf153, TEAD4, KRTAP4-11, PLD5, MIER3, HERC6, SPIN1, ASAH1, ORC3, OR5H1, ATAD5, ZNF69, EIF2AK1, FRMD4A, PTBP3, SUZ12, KIR2DL1, DPYSL3, SLC10A2, DDX25, MUC4, ZFHX4, ZNF627, COL25A1, POLE, FBXO9, SPATA31D1, ZDHHC11, CACNA2D1, HLA-A, MAGEC1, SPIN3, HLA-B, ADAM28, CDC27, OR2W1, PRSS1, PKD1L1, UGT2B17, CUX2, GAGE12J, PLAAT1, ADGRA3, APOB, CHST15, FBXL4, GRIK2, CIITA, NUDT17, NPEPPS, ZNF658, SPTB, CXCR6, OR5AK2, NR5A2, SSX2IP, LONRF3, AMBRA1, PAX4, BCLAF1, PELO, SLC3A1, PCMTD1, NAF1, RLF, VPS13A
Column: pone.0260852.s015.xlsx-iWT1_2-Gene_Name
Caption: additional non-synonymous single nucleotide variants (SNVs) predicted to be deleterious were acquired during reprogramming (**S1 File**)  Whole exome sequencing results.(XLSX)  Click here for additional data file

Genes (112): TEX14, ZC3H10, HLA-DQB1, VCAN, DDIT3, SETD1B, CCNE2, ASPM, AKAP8, ZNF841, PHF19, PKHD1L1, TNRC18, OR52B2, ZNF836, ZGRF1, NCOA7, ADGRL1, PFDN6, ZNF362, CACNA1F, PAXIP1, CMAS, TRPV2, ORMDL2, ATM, GLYR1, RUVBL2, OR2T4, CDKAL1, SBK1, MYO5B, TIPRL, DNAH8, SP3, SAXO4, TAS2R30, SLCO3A1, FHAD1, BRD4, CYP2A13, SLIT2, AMOTL2, SLIT3, ITIH1, LTBP3, PSG1, SORBS2, SPHK2, MANEAL, BAIAP2L2, ZNF852, GPRIN1, SEPSECS, LYPD5, SIAH3, RBM6, HLA-DPB1, PKP3, DYRK2, NNT, BDP1, TNRC6B, GTF3C3, TRIP12, SLC2A1, TIE1, ANKRD36, FAM184B, DENND1A, SLC25A36, PRAMEF12, ELL2, ADGRE2, FRMPD4, ABL1, RBP2, CYTIP, HIVEP3, NDUFA9, NOTCH4, WDR87, MAX, LMX1B, CLCN1, FBXW4, PAX6, JOSD2, PGM3, ELL, MUC2, PRSS35, SLC4A8, MUC16, CENPF, CSHL1, RUSC2, ITGB4, IGFN1, PAN3, SH3BP2, UBE2J2, CAP1, DET1, PCDHA2, ADCY8, EPCAM, TBCD, COBL, PRKCE, CADPS2, PLA2G4F
Column: pone.0260852.s015.xlsx-iWT2_2-Gene_Name

Genes (40): TRIOBP, CMA1, BCAT1, ZC3H12A, COL21A1, TPSD1, LARP4, TRIM5, SSH2, TNPO1, RHOBTB3, SCAND3, CSH1, LTBP2, GRAMD1C, LOXHD1, MYO7B, CAPG, COL4A6, RCN1, PTS, ARV1, IWS1, LYPD2, XPNPEP1, ZNF543, PCSK9, AQP7, QKI, DCDC2B, CPA6, CDH2, MRGPRX2, PKHD1L1, RYR1, TNPO2, HLA-DRB1, CCNB3, VWA3A, VWF
Column: pone.0260852.s015.xlsx-iC61G_2-Gene_Name

Genes (123): FOXR2, PIGF, KDM4E, AFDN, DYNC1I1, GPRASP1, PCNX3, DACH2, OR8B2, HLA-DRB1, SLC25A5, ROM1, EML4, CAST, TACC2, NELL2, ECT2, PHF8, GRIK1, SIDT1, ERG, SUCLA2, HSPBAP1, ATG2B, AZIN2, GPRIN1, SORCS3, MYO7B, PREPL, CLNK, PRKAA1, TMEM59, ABCC8, LGR5, WWC3, SUZ12, BPIFB2, OR6K2, EPRS1, TTN, SWT1, IGFN1, TRIM58, NXPE1, TNPO1, CEP250, CARD16, ATF7IP2, ZGRF1, TRIM42, TMEM132C, BZW2, ABCA6, ZNF804B, BAG3, TOX4, RAP1GDS1, SUSD2, PPP1R12A, GHRHR, BST2, SPTBN4, ANXA5, IFNAR2, BEND7, PWWP2B, NBEAL2, WDR44, ADCK2, PTPN14, CFAP74, CCDC150, CFTR, CFAP251, MROH5, NAALAD2, KATNAL2, SPAG1, TXNDC16, CILP, SENP7, SLC4A10, PCDHA2, ABCA13, HIPK3, EFR3B, NCAN, TRIP4, HERPUD2, SALL3, SLC39A10, OPRPN, MXI1, ASIC3, BCKDHB, KCNH5, BMP10, SLC1A3, ZNF425, ANKRD30B, GDPD4, PKHD1, HTR3A, HIRA, EPG5, DNAAF1, NKTR, ZNF239, FBXO8, CASP12, MUC4, CHORDC1, ATG16L1, IGSF9B, COL25A1, BPIFA1, SEC14L4, VPS13A, SLIT1, HKDC1, ZFP64, TTC38, TTC21A
Column: pone.0260852.s015.xlsx-iK381X_1-Gene_Name

Genes (35): MACF1, PLEKHA4, CSH1, SYNE1, MMP16, KRABD3, KMT2C, MAGEC2, RFX6, SH3BP5L, HLA-DQA1, NBPF10, ADAR, RBMX, RBMXL1, EEIG1, SRF, COG2, UPF3B, LYST, RAD51B, MRGPRX1, PCDH8, ANTXR2, MYBPC1, SPDL1, TRAPPC12, KIF26B, PDE4DIP, LCT, TNFRSF10C, AGAP5, PSMA1, P3H3, EEPD1
Column: pone.0260852.s015.xlsx-iA1708E_1-Gene_Name

Genes (28): DAPK2, PTPRU, SPO11, DNAJC10, NR4A2, MAP2, ANKRD50, ZNF662, ARAP1, MOSPD2, LCNL1, HUWE1, KIAA1328, ANO1, OR2T35, OR7E24, OR2T8, KCNN2, ENAH, VCAN, XIRP2, DSPP, HOMEZ, OR4C3, PLP1, PDHA1, OR1E1, ARHGEF18
Column: pone.0260852.s015.xlsx-iY856H_2-Gene_Name

Genes (39): FXR1, ZCRB1, VCX2, PIGU, TAS2R31, CDC27, CRAMP1, PDE6B, CD163L1, FANCD2, MAP4K5, VWDE, MESP1, MUC4, ATP8B3, SYNE1, MATCAP2, ULK4, CDH23, MTM1, CACNA1C, EXD1, PCDHA6, SLC1A3, HLA-A, SAT1, KRT4, TRIM49C, TCERG1, CD38, THUMPD2, ZNF274, VCX3B, POTEH, MIMS1, ESX1, SPDL1, ADGRV1, TPSAB1
Column: pone.0260852.s015.xlsx-iD133G_1-Gene_Name

Genes (81): LRP1B, DNAH1, ACTN4, ATG3, RBM26, BNIP5, C5, PCDHGA6, NHERF2, SDK2, SERPINB7, ULK4, MIEF1, CRCT1, TPGS2, ZNF367, TMEM178A, CPS1, PLEKHH1, PRAMEF1, ZMIZ2, NCAPD3, ICOSLG, AHNAK2, POMT1, OVCH1, SLC8A2, SCN11A, DSP, BMF, LMTK3, KIF24, NMNAT1, MSH3, E2F2, CCR5, TMEM245, MS4A15, ANKRD26, SYCP1, FREM2, RIOK2, OR2L13, CHD9, SAMD11, FICD, SNX29, SEC63, ZNF462, HNRNPA1L2, FBXO32, KIF17, CEP295, KMT2C, FIG4, SPATA16, SYNJ2, UPB1, KIAA1614, CSMD1, KCNQ5, TUBGCP5, GALNT7, MTFMT, SMC5, GLRA3, GOLGA6A, MEAK7, AFTPH, ZPBP, HCAR2, PILRB, FANCD2, EP400, TMEM63B, FAM135A, PER2, PRUNE2, HRNR, TRO, ARHGAP24
Column: pone.0260852.s015.xlsx-iG462R_1-Gene_Name

Genes (47): THPO, KCNH3, MAGEB4, FRMD3, CLCN3, GSKIP, CD55, CSDE1, PTPN4, GALNT10, PCDHGC4, TG, VPS50, CASD1, ACSL1, TRARG1, NDUFS7, VPS18, OR2B6, CDRT15, OR6V1, CEACAM8, SLC4A10, FBXW10B, RPAIN, LMOD2, RP1, ROS1, PRKCB, FAM170A, ZFYVE19, IMPACT, PDE4C, TAF5, HRH2, KRTAP9-4, P2RX1, KCTD15, ZNF529, SEMA5A, RECK, LTF, SLCO6A1, NAV3, PLBD1, RELB, ARID3A
Column: pone.0260852.s015.xlsx-iV1687G_1-Gene_Name

Genes (123): ITGAE, GOLGA6L10, HELB, ANO3, HLA-B, DAGLA, EDIL3, TASOR2, KCNMA1, MYOM3, SPAG9, ALG12, KEL, GPSM3, SP1, HECTD4, HES4, NOX4, RAD18, TNS4, NBPF8, FRYL, RTTN, TRMT5, GRIA3, RRP7A, EDA2R, H2AC8, BCAM, IL38, CD163L1, KRT12, MED23, HLA-DQA1, CCDC160, KCTD15, MON1B, NBPF9, ENPP7, UBQLN1, ZNF283, PHF3, PPP1R12A, CUZD1, C16orf96, NBEAL2, CNOT11, NPHS1, CHKB, MX2, PEPD, MYT1L, RAB27B, RNF150, RIMKLA, MAML2, NCOR1, VCX3A, CA4, MTUS2, PRDM15, ORC3, TEKT4, FCRL1, BMPR1B, NEK3, CCDC150, ADCY5, SLC43A1, CFHR5, NR6A1, UMODL1, MUC12, ZNF569, HELZ2, ZNF671, MKLN1, EVC, AMBRA1, ZDHHC17, ARHGAP6, ENAM, FSD1, KCTD11, PRR14, ADGRB1, STT3A, COPS3, POGLUT3, EPC2, ESF1, DNAI1, ANO9, AKAP13, MID1, ACACB, PLCZ1, WDR7, PGRMC1, FUS, ITIH1, AACS, PHACTR1, SENP7, GAD2, AMER3, CEP250, ABCF2, FAF1, CD5L, ACOT7, MCHR1, PHTF1, EPAS1, LRP1, DENND3, OTOF, CFAP221, CDH17, UMPS, EXPH5, CERK, MUC4
Column: pone.0260852.s015.xlsx-iQ1811K_1-Gene_Name

Paper: PMC8638976
